Paper: PMC9290981
Gene lists read by software from the paper's tables and supplementary files (Rummagene). Names were converted to human gene symbols, whatever the organism studied; row order is not kept.

Column: BJH-195-585-s002.xlsx-Table_S1-Table_S1_The_lists_of_47_lymphoid_cancer-related_genes
Caption: was performed using our custom HaloplexHS panel designed for 47 lymphoid cancer‐related genes (Table **SI**)  Table SI. The lists of 47 lymphoid cancer‐related genes. Table SII. Clinical features of other iatrogenic immunodeficiency‐associated lymphoproliferative disorders except for the subtype of diffuse large B‐cell lymphoma (DLBCL) and Hodgkin lymphoma (HL). Table SIII. Clinical outcome following withdrawal of methotrexate (MTX) or tacrolimus in the onset of other iatrogenic immunodeficiency‐associated lymphoproliferative disorders except for the subtype of diffuse large B‐cell lymphoma (DLBCL) and Hodgkin lymphoma (HL). Table SIV. The effect of EBV positivity for spontaneous regression. Table SV. Univariate and multivariate analysis of clinical characteristics for progression‐free survival (PFS) in other iatrogenic immunodeficiency‐associated lymphoproliferative disorders (OIIA‐LPDs). Table SVI. Uni‐ and multivariate analysis of clinical characteristics for progression‐free survival (PFS) in diffuse large B‐cell lymphoma (DLBCL)‐type. Table SVII. Univariate and multivariate analysis of clinical characteristics for progression‐free survival (PFS) in Hodgkin lymphoma (HL)‐type. Table SVIII. The mean and median coverage of diffuse large B‐cell lymphoma (DLBCL)‐type other iatrogenic immunodeficiency‐associated lymphoproliferative disorders (OIIA‐LPDs). Table SIX. Gene mutations identified with other iatrogenic immunodeficiency‐associated lymphoproliferative disorder (OIIA‐LPD) sample. Table SX. Clinical features of diffuse large B‐cell lymphoma (DLBCL)‐type other iatrogenic immunodeficiency‐associated lymphoproliferative disorders (OIIA‐LPDs) with tumour necrosis factor alpha‐induced protein 3 (TNFAIP3) mutations  Click here for additional data file
Genes (8): ARID1A, B2M, BCL10, BCL2, BCL6, BRAF, BTG2, CARD11

Column: BJH-195-585-s002.xlsx-Table_S1-Unnamed_1
Genes (8): CD58, CD70, CD79A, CD79B, CD83, CDKN2A, CDKN2B, CIITA

Column: BJH-195-585-s002.xlsx-Table_S1-Unnamed_2
Genes (8): CREBBP, DUSP2, EP300, EZH2, FOXO1, GNA13, H1-4, ID3

Column: BJH-195-585-s002.xlsx-Table_S1-Unnamed_3
Genes (7): IRF4, IRF8, ITPKB, KMT2D, MEF2B, MYC, MYD88

Column: BJH-195-585-s002.xlsx-Table_S1-Unnamed_4
Genes (8): NFKBIA, NFKBIE, NOTCH1, NOTCH2, PIM1, PRDM1, SGK1, SOCS1

Column: BJH-195-585-s002.xlsx-Table_S1-Unnamed_5
Genes (7): STAT6, TCF3, TET2, TNFAIP3, TNFRSF14, TP53, XPO1

Column: BJH-195-585-s002.xlsx-Table_S9-Unnamed_8
Genes (39): ARID1A, B2M, BCL10, BCL2, BCL6, BORCS8-MEF2B, CARD11, CD58, CD70, CD79A, CD79B, CIITA, CREBBP, DUSP2, EP300, EZH2, FOXO1, GNA13, H1-4, IRF4, IRF8, KMT2D, MFHAS1, MYC, MYD88, NFKBIA, NFKBIE, NOTCH1, NOTCH2, PRDM1, SGK1, SOCS1, STAT6, TCF3, TET2, TNFAIP3, TNFRSF14, TP53, XPO1
